Source: Rummagene, which extracts columns of genes from supplementary tables. Genes are given as human symbols even where the study used another organism, and not in the table's order.

Genes (12): SERPINE1, ITGB3, IFNG, LDLR, ABCA1, TNF, IL10, APOE, ABO, LPA, CXCL12, SORT1
Column: 2590-7379-bio-45-01-7379.nxml-Supplementary_table_1-Function

Genes (13): APOE, IFNG, TNF, SERPINE1, IL10, LDLR, PCSK9, CXCL12, ABO, LPA, ABCA1, ITGB3, SORT1
Column: 2590-7379-bio-45-01-7379.nxml-Supplementary_table_3-Gen

Paper: PMC12199694
